Paper: PMC6732025
Source: Rummagene, which extracts columns of genes from supplementary tables. Genes are given as human symbols even where the study used another organism, and not in the table's order.

Column: v1.xml-Table_1-Gene_Symbol
Genes (12): ADIPOQ, ANXA11, ANXA6, ANXA7, COL4A1, COL4A2, COL6A2, LAMA2, LAMB1, LAMB2, LAMC1, VCAN
